Gene lists read by software from the paper's tables and supplementary files (Rummagene). Names were converted to human gene symbols, whatever the organism studied; row order is not kept.

Genes (8): C12orf57, C2, C3, C4A, C5, C6, C7, C9
Column: srep39647.nxml--Criteria
Caption: with at least 98% of the maximal growth rate achievable with the ECGS model (**Table 1**)  Protected phenotypes (maximal growth rate and production rates) in ECGS used to derive the core model ECC2C1C2C3C4C5C6C7C8C9C10C11

Paper: PMC5206746
